Paper: PMC6506964
Source: Rummagene, which extracts columns of genes from supplementary tables. Genes are given as human symbols even where the study used another organism, and not in the table's order.

Column: 12263_2019_634_MOESM1_ESM.xlsx-DMR_0_05_108-gene
Caption: The genome-wide differential methylation analysis (step **1**)  Significant DMRs and CpG sites based on the genome-wide differential methylation analysis (FDR-adjusted P < 0.05) and annotation information. (XLSX 148 kb)
Genes (81): ADGRB3, ALKAL2, ASPSCR1, C11orf16, C6orf47, CAVIN2, CCDC3, CFAP91, CIDEA, CLU, COL21A1, COL9A3, CPT1B, CRMP1, CXCL6, DIP2C, DOCK1, EHMT2, EVC2, FREM3, GALNT2, GFRA2, HIC1, HLA-DQB2, IER3, ISG15, ITGB2, KCNJ1, KLF15, L3MBTL1, LAMA2, LDLRAD4, LRRN1, LSM2, MAP3K13, MEGF10, MEIS1, MEOX2, MICA, MOG, MTARC2, MYCBPAP, NCK2, NFIC, PCDHAC2, PCDHB11, PLIN1, PRKCZ, PRR18, PSKH2, PTPRN2, RIMBP2, RUNX1T1, SALL1, SETBP1, SFTA2, SHANK2, SHISA3, SKAP2, SLC19A2, SLC6A5, SLX9, SNCA, SOX11, SPOCK1, SSTR4, ST8SIA4, TAC1, TBC1D2B, TCERG1L, TCF4, TESC, TNXB, URAD, USP31, WNT2, WSCD2, ZIC2, ZNF254, ZNF716, ZNF91
